Gene lists read by software from the paper's tables and supplementary files (Rummagene). Names were converted to human gene symbols, whatever the organism studied; row order is not kept.

Genes (16): TET2 STAT5B NOTCH1 CD28 JAK3 TP53 CCR4 PLCG1 RHOA STAT3 SYK IDH2 JAK1 DNMT3A TNFRSF1B DDX3X
Column: pone.0177524.s002.xlsx-Supplementary_table_2-Supplementary_table_2_List_of_genes_sequenced_by_amplicon-based_methodology_in_cell_lines
Caption: consisted of genes that are known potentially to play a role in tumorigenesis [7–20] (**S2 Table**)  List of genes sequenced by amplicon-based methodology in cell lines.(XLSX)  Click here for additional data file

Genes (13): RHOA JAK3 DNMT3A JAK1 SYK TET2 STAT3 STAT5B PLCG1 NOTCH1 TP53 DDX3X TNFRSF1B
Column: pone.0177524.s005.xlsx-Supplementary_table_5-Unnamed_1
Caption: depth of >100X, with 73% exceeding 500X. After conservative filtering, we validated 102 variants (**S5 Table**)  List of variants found in our panel of cell lines.(XLSX)  Click here for additional data file

Genes (13): TP53 STAT3 CCR4 JAK3 STAT5B TET2 RHOA TNFRSF1B DDX3X NOTCH1 DNMT3A PLCG1 JAK1
Column: pone.0177524.s006.xlsx-Supplementary_table_6-Unnamed_2
Caption: A review of the data available in public repositories validated 64 of these SNVs (**S6 Table**)  List of variants found in public data.(XLSX)  Click here for additional data file

Paper: PMC5432176
